Paper: PMC11313325
Gene lists read by software from the paper's tables and supplementary files (Rummagene). Names were converted to human gene symbols, whatever the organism studied; row order is not kept.

Column: ijms-25-08472.nxml-Table_1-Mutated_Genes_in_Cell_Line
Genes (6): FAM120B, PTEN, CD177, ERBB3, TP53, PIM1

Column: ijms-25-08472.nxml-Table_1-Mutated_Genes_in_Original_Tumor
Genes (9): CDKN2A, TP53, PIK3C2B, SEC24D, ERBB3, PTEN, TERT, IKBKB, EGFR
